Gene lists read by software from the paper's tables and supplementary files (Rummagene). Names were converted to human gene symbols, whatever the organism studied; row order is not kept.

Genes (5): GAPDH IL33 MLKL RIPK1 RIPK3
Column: DataSheet_1.docx-0-Target

Paper: PMC10881775
